Paper: PMC9036134 (part 26 of 32)
Gene lists read by software from the paper's tables and supplementary files (Rummagene). Names were converted to human gene symbols, whatever the organism studied; row order is not kept.

Column: mmc7.xlsx-TableS6-Unnamed_152
Caption: We performed MEGENA on the transcriptomic data corresponding to each sex (Tables S5 and **S6**)  Table S6. Male ferrets: MEGENA network module composition, related to Figure 4
Genes (22): ALDH3A2, AMHR2, APEX1, ARHGEF7, CLEC5A, GOLGA7B, HADH, IFT57, KDM6B, LFNG, MARK2, MINDY2, NASP, PANK2, RUNDC1, SYCE1L, TNFAIP1, TUBD1, UTP18, VSTM1, XKR8, ZDHHC5

Column: mmc7.xlsx-TableS6-Unnamed_153
Caption: We performed MEGENA on the transcriptomic data corresponding to each sex (Tables S5 and **S6**)  Table S6. Male ferrets: MEGENA network module composition, related to Figure 4
Genes (33): ATF6, ATXN7L1, CEACAM18, CFAP73, DGAT2, EXOSC10, FAM117B, FTSJ1, IL18BP, IL1A, LCP1, MCAM, MECR, MMAA, NLRP12, OPN3, PDZD8, PELI2, PIP4P1, PM20D1, POLG, POLR1A, PPFIBP2, PSMD10, RABGGTA, RASSF3, REEP5, REXO4, RP2, SNX19, TBCD, TRMT44, UBQLN1

Column: mmc7.xlsx-TableS6-Unnamed_154
Caption: We performed MEGENA on the transcriptomic data corresponding to each sex (Tables S5 and **S6**)  Table S6. Male ferrets: MEGENA network module composition, related to Figure 4
Genes (9): DCP2, DDX28, KCTD21, MED14, NCOA6, PPP6R3, RRAGA, SLMAP, UBN1

Column: mmc7.xlsx-TableS6-Unnamed_155
Caption: We performed MEGENA on the transcriptomic data corresponding to each sex (Tables S5 and **S6**)  Table S6. Male ferrets: MEGENA network module composition, related to Figure 4
Genes (52): ADGRE3, AR, ARHGEF25, ASH2L, BICDL2, CTNS, CYP17A1, DIS3L2, ELOVL1, ESM1, ESRRA, EXD2, GFI1B, GLTP, HDAC5, HIBADH, HTATSF1, IKBIP, IL10, KCTD9, KIAA0930, KIZ, LANCL2, LCMT1, MBIP, MFSD11, MTMR1, NAIF1, NCKIPSD, NDUFAF7, NFKB2, NIPSNAP2, NUDT18, PDE9A, PGM3, PLIN2, PPME1, PPP1R12C, PRDM10, PXMP2, RIPOR3, RTN2, RWDD3, SEPHS1, SESN3, SPG21, TGIF2-RAB5IF, THEMIS2, TPP1, UBAP1, ZBTB14, ZFHX3

Column: mmc7.xlsx-TableS6-Unnamed_156
Caption: We performed MEGENA on the transcriptomic data corresponding to each sex (Tables S5 and **S6**)  Table S6. Male ferrets: MEGENA network module composition, related to Figure 4
Genes (24): ABHD10, ABHD18, APOA2, ARAP1, BEX4, C1RL, CHFR, ERICH1, GPN1, HDLBP, KHK, LSG1, MYO1F, NAF1, NUCLEOLIN, OSBPL2, PIK3R4, PLEKHG3, RASGRP4, RSL1D1, SEZ6L2, SNX25, TADA2A, ZBED4

Column: mmc7.xlsx-TableS6-Unnamed_157
Caption: We performed MEGENA on the transcriptomic data corresponding to each sex (Tables S5 and **S6**)  Table S6. Male ferrets: MEGENA network module composition, related to Figure 4
Genes (52): ABR, AIF1, ANAPC10, ARF3, ARL8A, ATP8B4, CCDC102B, CCDC146, CD68, DEPDC5, EIF2B1, EIF4EBP2, FAM76A, FANCC, FN1, GEMIN4, GPATCH1, LEPROT, LPCAT4, LRPAP1, LRRC25, MTA2, NINJ1, OTUB2, PC, PDCD7, PIGZ, PIK3C2B, PLA2G15, PSAP, PXYLP1, QKI, RHPN2, RPP40, SLC16A13, SLC17A5, SLC19A2, SLC66A1, SNX33, STRC, TBC1D2, TDRKH, ZBTB12, ZCCHC3, ZEB2, ZMYND19, ZNF182, ZNF354B, ZNF425, ZNF599, ZPR1, ZSCAN26

Column: mmc7.xlsx-TableS6-Unnamed_158
Caption: We performed MEGENA on the transcriptomic data corresponding to each sex (Tables S5 and **S6**)  Table S6. Male ferrets: MEGENA network module composition, related to Figure 4
Genes (146): ACAD10, ACP3, ACTR2, ADSS1, AKAP13, ALDH16A1, ARF5, ARHGEF19, ARID3B, ARIH1, ASAP1, ATP6V0A1, BACH1, BCS1L, BLTP3B, BMPR2, CAB39, CBY1, CDK4, CERT1, CFAP36, CIAO3, COMMD4, CPEB4, CSAD, CTNNB1, CZIB, DENND5A, DHODH, DNAH11, DNAJC11, DOCK5, DUSP28, DXO, E2F3, EIF2B4, EXOSC7, F5, FAM91A1, FBXL12, FRYL, GCSH, GNAQ, GNL1, GPKOW, GPR107, GTF3A, HIPK3, IFT52, IGFLR1, INTS11, IQGAP1, KAT6A, LBHD1, LIMK2, LMBRD2, LRRC14, LRRK2, LTF, MAML1, MAN1A2, MARCHF6, MCAT, MCPH1, MED22, MEGF9, METTL26, MILR1, MOCOS, MRM1, MRPL21, MRPL40, MRPS25, MRPS5, MSRA, MTMR3, MUTYH, MXI1, MYL11, NBR1, NCOR1, NDUFAF1, NOTCH2, NUMB, NXN, OR51E2, PAG1, PAK1, PCOLCE, PCYOX1L, PIAS1, PICALM, PIN4, PRKCB, PRR3, QTMAN, R3HCC1, RAB43, RAB5A, RB1, RC3H2, RCOR1, REPS2, RFFL, RING1, RNF19A, RNF24, RNF40, RPS6KA2, RPUSD1, SCUBE2, SEC24C, SERPINB1, SERPINF2, SH2B3, SLC30A7, SLC6A6, SORL1, SPOPL, SRPRA, ST6GALNAC2, STK10, STOM, STXBP5, SUSD6, TARBP2, TGOLN2, TIMM50, TMC5, TMEM126B, TMEM154, TRAF4, TRIM11, TTC19, UBR3, UBR5, UCN, WDFY3, WWP2, YIPF2, YTHDF3, ZC3HC1, ZFYVE27, ZHX1, ZNF217, ZNF622

Column: mmc7.xlsx-TableS6-Unnamed_159
Caption: We performed MEGENA on the transcriptomic data corresponding to each sex (Tables S5 and **S6**)  Table S6. Male ferrets: MEGENA network module composition, related to Figure 4
Genes (45): ACSL4, ARPC5, BUD31, C9orf43, CAP1, CD58, CKMT2, COPS7B, CREM, CSNK1A1, DALRD3, DARS2, ECSIT, GAREM2, GLRX, GPN3, GRWD1, ILK, ILKAP, LEPR, MAPK7, MED24, MICU1, MIEF2, MMAB, MXD1, NAA40, NCAPH2, NUMBL, PFN2, PLEK, RBM47, RPAP1, SAMM50, SKAP2, SRSF4, SUFU, TBC1D15, TIMM21, TSPAN31, TTL, UBFD1, WDR6, WLS, ZC3H12C

Column: mmc7.xlsx-TableS6-Unnamed_160
Caption: We performed MEGENA on the transcriptomic data corresponding to each sex (Tables S5 and **S6**)  Table S6. Male ferrets: MEGENA network module composition, related to Figure 4
Genes (62): ABHD12B, ARID3A, ASTE1, BMS1, CACFD1, CCDC14, CHST12, CNDP2, DDX31, DLST, EPCAM, FASTKD2, FES, GEMIN2, GNL3, GSN, HARBI1, HEY2, INPP5K, LATS2, MED1, MYH10, NOB1, NOLC1, PFKFB3, PFKFB4, PGD, POC5, PPP1R3D, PRKACA, PTPRR, PUM3, PUS3, RAB11FIP5, RCN1, RGS7BP, RXRA, SERPINE2, SF3B3, SLC2A12, SLC36A1, SLC8B1, TGFBR3, THG1L, TIMP2, TLCD3A, TMEM242, TOM1, TRA2B, TRIM4, TRPM2, TRPV4, TTC5, TYW5, UBE2E2, UNC5A, VSIR, WDR43, ZBTB34, ZFP1, ZNF287, ZNHIT6

Column: mmc7.xlsx-TableS6-Unnamed_161
Caption: We performed MEGENA on the transcriptomic data corresponding to each sex (Tables S5 and **S6**)  Table S6. Male ferrets: MEGENA network module composition, related to Figure 4
Genes (52): ARFIP1, CARS2, CCDC47, CCPG1, CDC50A, CDR2L, CHMP2B, CUL3, DDX54, EDEM3, ETF1, EXOC5, FBXO9, FOXN2, FUZ, GLT8D2, HAPSTR1, HERC4, ITCH, LRRC45, MYH14, NKAPD1, NOC2L, OSGIN2, PALS1, PHF3, PHGDH, PLPP7, PPIG, PPM1D, PPP4R2, PPP5C, RAB8B, RAD21, RB1CC1, RIBC2, SENP7, SLC25A35, SLC35A5, STK17B, STK38L, TGFBRAP1, THRA, TIMCC, TMEM102, UBXN2B, VARS1, WAPL, YIPF5, ZDHHC6, ZFP90, ZNF408

Column: mmc7.xlsx-TableS6-Unnamed_162
Caption: We performed MEGENA on the transcriptomic data corresponding to each sex (Tables S5 and **S6**)  Table S6. Male ferrets: MEGENA network module composition, related to Figure 4
Genes (50): ABHD5, ABTB3, ACAD8, ACAD9, AKAP1, APOL6, ARSG, ATF5, BICRA, C5AR2, CAMKK1, CCNJL, CD300LB, CLEC4D, CLEC4E, CRISPLD2, DEF8, DOK3, EEPD1, GRK6, ICMT, IFI30, IFNGR1, KBTBD8, LKAAEAR1, MAP2K3, MIIP, NR6A1, OTULIN, PLAUR, POLR3C, PTGS2, RAB24, RGS2, RNF212, SCN1B, SEC14L4, SLC40A1, SMUG1, SNRNP35, SREBF1, SYNE3, TAPT1, TBXAS1, TFEB, TGFBR1, TREM1, WDR19, ZFYVE1, ZNF629

Column: mmc7.xlsx-TableS6-Unnamed_163
Caption: We performed MEGENA on the transcriptomic data corresponding to each sex (Tables S5 and **S6**)  Table S6. Male ferrets: MEGENA network module composition, related to Figure 4
Genes (12): ADORA2A, ALKBH5, COLQ, CTSC, DBF4B, HABP4, HPN, KCTD18, KMT5A, LRRC8A, PRPSAP1, RUNX3

Column: mmc7.xlsx-TableS6-Unnamed_164
Caption: We performed MEGENA on the transcriptomic data corresponding to each sex (Tables S5 and **S6**)  Table S6. Male ferrets: MEGENA network module composition, related to Figure 4
Genes (47): ACBD6, ADAM17, BAZ2A, CLPTM1, CREBBP, CRK, DCTN4, EEF1AKMT1, EP300, EPB41L4A, FAM193A, GLRX3, IQSEC1, LEO1, LPP, LYRM4, MCEE, MTX2, NUFIP2, NUP37, NUTF2, PARP2, PATL1, PDXDC1, PIP5K1A, PLAGL2, POLE3, POLR1H, POLR2H, POLR3GL, POP7, PREP, RALGPS1, RNF111, SLBP, SLC2A13, SMCR8, SNRNP40, SP2, TRMT11, TRUB2, UBR4, UNC119B, UPF1, USP22, WDFY2, ZNF407

Column: mmc7.xlsx-TableS6-Unnamed_165
Caption: We performed MEGENA on the transcriptomic data corresponding to each sex (Tables S5 and **S6**)  Table S6. Male ferrets: MEGENA network module composition, related to Figure 4
Genes (60): AFG2B, AIRIM, ANKRD10, B4GAT1, BPIFC, C19orf47, CA9, CGREF1, COQ6, CRY2, CTCF, CYTH1, DDB2, EIF4E3, ELMOD3, ESYT1, F12, FRS3, GALNT12, GCNT1, GPR157, HACD4, HAUS5, KLC1, KLHDC3, LAMP2, LZTS2, MTPN, NKIRAS2, NONO, NOP14, ODF2, OSBPL11, OXSM, PHACTR1, PIK3R6, POC1A, PTPRJ, RAB1A, RAC3, RND3, RRP12, SAMD1, SIRT4, SLC27A4, SLC4A11, SLC67A2, SNX29, SOAT1, SPSB2, TESK1, TFG, TLN2, TRAF3IP3, UBTF, VMP1, ZFP3, ZNF185, ZNF207, ZNF235

Column: mmc7.xlsx-TableS6-Unnamed_166
Caption: We performed MEGENA on the transcriptomic data corresponding to each sex (Tables S5 and **S6**)  Table S6. Male ferrets: MEGENA network module composition, related to Figure 4
Genes (27): ANKRD37, BRMS1, CATSPER2, CEBPG, CFAP70, COX10, DCUN1D2, DDB1, DHX16, DNAJC18, DYSF, FOXO4, GMPR2, KIF24, LETM1, LRRC58, NAB1, NKIRAS1, NR1I3, OSBP, PAF1, SBDS, SLC4A9, TOP3A, USP45, VAV1, WDR70

Column: mmc7.xlsx-TableS6-Unnamed_167
Caption: We performed MEGENA on the transcriptomic data corresponding to each sex (Tables S5 and **S6**)  Table S6. Male ferrets: MEGENA network module composition, related to Figure 4
Genes (18): ACAT1, ACTA2, ALG5, CEP104, CIPC, ERG28, KDM2A, MAU2, MBD1, NRDE2, NUCKS1, PI4KB, PKN3, PPL, RBBP5, RTEL1, SUPT6H, TSPAN13

Column: mmc7.xlsx-TableS6-Unnamed_168
Caption: We performed MEGENA on the transcriptomic data corresponding to each sex (Tables S5 and **S6**)  Table S6. Male ferrets: MEGENA network module composition, related to Figure 4
Genes (46): ARF4, ARRDC4, ATP1B3, ATP6V1G1, C12orf71, CDH1, COMMD7, COMMD8, DNAH10, EMC4, EMC7, ENSA, FRG1, GOLGA7, GRIN3B, HDAC2, IFT172, KATNAL1, LAPTM4A, LPIN3, MAN2C1, MGRN1, MYO1G, NICN1, NPR2, NUBP2, OPTN, PCNT, PKP3, PPM1J, PRX, PSMA5, PSMB2, R3HCC1L, RBM18, SAR1A, SH3GLB1, SLC25A41, SNRNP27, SNX8, SPON1, TCFL5, TEPSIN, TMEM39A, UGP2, WASL

Column: mmc7.xlsx-TableS6-Unnamed_169
Caption: We performed MEGENA on the transcriptomic data corresponding to each sex (Tables S5 and **S6**)  Table S6. Male ferrets: MEGENA network module composition, related to Figure 4
Genes (13): CDK10, EGFL8, KCNC3, LDB1, MAP3K14, MET, NELFA, PSMG2, RIPOR1, RPAIN, SCYL2, SLC16A4, WRAP73

Column: mmc7.xlsx-TableS6-Unnamed_170
Caption: We performed MEGENA on the transcriptomic data corresponding to each sex (Tables S5 and **S6**)  Table S6. Male ferrets: MEGENA network module composition, related to Figure 4
Genes (76): ABCC10, ACTL6A, ADD1, ADH5, AMBRA1, ANKRD11, APOM, ARRB2, ATG2A, ATIC, ATXN2, BCKDHB, BORA, BRPF1, CEP63, CHMP1A, CHPF2, CLNS1A, CMSS1, COQ5, CRTC2, DENND3, DVL3, EED, EXOSC9, FARSB, FBXL20, FCHSD1, FMNL1, FRAT2, GAK, GPR18, HMGN3, HNRNPD, HSCB, KATNA1, KCTD12, KIAA1143, KIFBP, LBR, MGME1, MIEF1, MON1B, MRPL22, MYO9B, NBEAL2, NIFK, NOP58, PIK3CD, POLR1F, PRPSAP2, RALA, RAP1GAP2, RNF166, RPIA, RPP30, RREB1, RRP15, SAMD4B, SLC10A3, SYNCRIP, TADA2B, TASP1, TECPR1, TFB2M, TMEM126A, TMEM186, TMEM260, TMEM63B, TNRC18, TUBGCP2, UBXN8, VPS37C, VRK2, WDTC1, ZNF414

Column: mmc7.xlsx-TableS6-Unnamed_171
Caption: We performed MEGENA on the transcriptomic data corresponding to each sex (Tables S5 and **S6**)  Table S6. Male ferrets: MEGENA network module composition, related to Figure 4
Genes (11): ASB8, BAZ2B, DYRK1A, EXOC8, GALNT10, HERC1, KDM5A, SLC39A9, SLC7A11, SPTY2D1, SYNE1

Column: mmc7.xlsx-TableS6-Unnamed_172
Caption: We performed MEGENA on the transcriptomic data corresponding to each sex (Tables S5 and **S6**)  Table S6. Male ferrets: MEGENA network module composition, related to Figure 4
Genes (27): ADIPOR2, ALG11, APPBP2, ATF2, CLTC, DAP3, DNAJC13, ERBIN, G3BP2, HCFC2, HEMK1, KPNA3, LSM14A, MFAP3, PJA2, PPHLN1, PPP4R3B, RAB21, RPL26L1, SHOC2, STAM, TM9SF3, TMUB1, TRMT10A, TTC17, TTC39B, ZNF358

Column: mmc7.xlsx-TableS6-Unnamed_173
Caption: We performed MEGENA on the transcriptomic data corresponding to each sex (Tables S5 and **S6**)  Table S6. Male ferrets: MEGENA network module composition, related to Figure 4
Genes (22): CARMIL1, CERS6, CYFIP2, GPLD1, IGSF22, IL32, ITGAD, KDM1B, KIAA0319, KIAA0513, LDLRAD3, MAP3K3, NCKAP1L, PADI6, PDIA5, PIK3CG, RCSD1, RNF149, SASH3, STAT6, STRA8, TBC1D8

Column: mmc7.xlsx-TableS6-Unnamed_174
Caption: We performed MEGENA on the transcriptomic data corresponding to each sex (Tables S5 and **S6**)  Table S6. Male ferrets: MEGENA network module composition, related to Figure 4
Genes (8): AAK1, FOXJ2, KDM7A, KIF3B, MAP7D3, NF1, SECISBP2L, SSH1

Column: mmc7.xlsx-TableS6-Unnamed_175
Caption: We performed MEGENA on the transcriptomic data corresponding to each sex (Tables S5 and **S6**)  Table S6. Male ferrets: MEGENA network module composition, related to Figure 4
Genes (22): AARSD1, AKIP1, ARNT, CBL, CYP7A1, DDX17, ERCC1, LIN54, MAP3K7, MLX, MRPS18A, NFAT5, NME6, PDZD11, REST, RPS19BP1, SENP1, SLC12A6, SLC35E1, SNX27, UBE4A, WASF2

Column: mmc7.xlsx-TableS6-Unnamed_176
Caption: We performed MEGENA on the transcriptomic data corresponding to each sex (Tables S5 and **S6**)  Table S6. Male ferrets: MEGENA network module composition, related to Figure 4
Genes (12): ANKRD44, ARFGAP1, ASB7, EYA3, PDS5B, PRKD3, ROCK2, TMEM263, TMX3, VPS8, ZBTB41, ZFYVE16

Column: mmc7.xlsx-TableS6-Unnamed_178
Caption: We performed MEGENA on the transcriptomic data corresponding to each sex (Tables S5 and **S6**)  Table S6. Male ferrets: MEGENA network module composition, related to Figure 4
Genes (113): AARS1, AASDHPPT, AATF, ABT1, ACP5, ANXA6, AVL9, BUD23, C1orf174, C8orf33, CCT4, CCT5, CHCHD6, COPS6, CYP4V2, DCTN3, DMAC1, DNAJC21, DOHH, DPM3, DYNC1LI2, EEF1B2, EEF1G, EIF3D, EIF4A3, ELOA, FAF2, FSTL1, GDPGP1, HDDC3, HDHD3, HELZ, HNRNPA0, HSPA4, IGBP1, ILF2, IRAK2, IRF2BP1, ISOC1, KLC3, LHPP, LRFN3, LSM4, MBD5, METAP1, MIF, MOB2, MRPL45, MRPL57, MRPS26, MRPS28, MRPS34, MRPS7, NARS2, NDUFC1, NOP53, NPM3, NUDC, NXT1, PAQR8, PARK7, PCK2, PDCD5, PHB2, PICK1, PKNOX1, POLR3H, PPP1R8, PSMC4, PSMG3, PTPRCAP, PTRH2, PUF60, RARRES1, RBM15B, RPL10A, RPL13A, RPL15, RPL23, RPL26, RPL3, RPL32, RPL7A, RPLP2, RPS16, RPS18, RPS3, RUVBL2, RWDD2B, SERGEF, SF3B5, SLC7A5, SMARCB1, SMIM26, SNRPN, SRARP, SSBP1, SUPT3H, SURF1, TBCCD1, TIMM13, TIMM22, TOMM7, TRMT112, TSR2, TSR3, TYSND1, VAPB, VMA12, XRCC2, ZNF653, ZNF71, ZNHIT3

Column: mmc7.xlsx-TableS6-Unnamed_179
Caption: We performed MEGENA on the transcriptomic data corresponding to each sex (Tables S5 and **S6**)  Table S6. Male ferrets: MEGENA network module composition, related to Figure 4
Genes (87): ACADSB, ACTN2, AMDHD1, ARRB1, ASB6, BCL2L10, CCL14, CD302, CFAP251, CLU, COLGALT1, COPZ2, CSTB, DHX15, DRP2, DYNLRB1, EFHC2, EML2, FADS1, FBLN2, FBXW8, FLT1, FXYD4, GABBR2, GIPC3, GNAS, GPM6B, GTPBP1, H2AC18, HOGA1, HPSE, HSD17B7, IFT20, INF2, INPP5A, ITGA2B, ITGB1, ITGB1BP2, ITGB5, MAF1, MEIS1, MFSD2B, MMP19, MMRN1, MPIG6B, MYL6B, MYL9, MYO1D, NCBP2L, P2RX1, PBX1, PLXNB3, POC1B, PODXL2, PPP1R16A, PRKAR1B, PRKAR2B, PYGM, RAB38, RAMP1, RARRES2, RBPMS2, REEP2, REM1, RXFP1, SIAE, SLC67A1, SMAGP, SPNS3, SRSF12, STPG1, TANGO2, TCN2, TCTA, TMED10, TMTC4, TOM1L2, TSPAN9, TTN, UBE2G2, UBE2V1, VSTM2A, VWF, WBP1, WNK4, YBX3, ZER1

Column: mmc7.xlsx-TableS6-Unnamed_180
Caption: We performed MEGENA on the transcriptomic data corresponding to each sex (Tables S5 and **S6**)  Table S6. Male ferrets: MEGENA network module composition, related to Figure 4
Genes (103): ABTB1, ACKR5, ACTG1, ADI1, AKAP6, ARHGAP25, ARL6IP5, ARSL, ATP2C2, BCAM, BSG, CASR, CBLC, CCN2, CD151, CD36, CD55, CD9, CDC42BPB, CES2, CFL1, CIMAP1D, CLEC9A, COL4A2, COXFA4, CPT1A, CST3, CUX1, DBI, DGKQ, DRD2, EHD3, ENG, EXOC2, F2RL3, FAT1, FBXO6, FERMT3, FHL1, FLNA, GAB3, GCHFR, GJA5, GM2A, GP1BA, GP1BB, GPD1L, GPRC5B, GRID2IP, HAPLN1, HK1, HSD17B14, IQCK, LIMK1, LRRC8B, MAD2L2, METTL8, MGST3, MICAL1, MOGS, NFYA, NIBAN2, NPAS4, NR1D1, NT5C3B, NUDT7, PCYT1B, PDGFD, PDK4, PKP2, PLA2G5, PLEKHA4, PPBP, PPM1E, PTGIR, PTGR1, PTPRN2, RAB11B, RAB3GAP1, RILPL2, RTRAF, S100A6, SACK1A, SDF4, SEC61G, SERPINH1, SH3KBP1, SLC25A20, SLCO2A1, SLITRK6, SMTN, SOD3, SORT1, ST6GALNAC6, STRN4, STYK1, TIMP1, TMEM11, TMEM218, TREML1, TRIM69, TSPAN32, WIPI2

Column: mmc7.xlsx-TableS6-Unnamed_181
Caption: We performed MEGENA on the transcriptomic data corresponding to each sex (Tables S5 and **S6**)  Table S6. Male ferrets: MEGENA network module composition, related to Figure 4
Genes (120): ABLIM2, ACTC1, ACTN1, ADCY6, AK7, ALDH1A3, AMOTL1, APBA1, ARMC9, ART4, ATG9B, ATP2C1, ATP7B, AVIL, BEND7, BPNT2, C1orf21, CACNB4, CAPN5, CAPN6, CAVIN2, CD109, CDH5, CHDH, CLEC1B, CLSTN1, DNAAF5, DNM1, DOK2, DST, EEF1A2, EPDR1, EVA1A, EVI5L, F11R, F2, F9, FAM111B, FBXO34, FGF1, FHOD1, FHOD3, GAS2L1, GNAZ, GP6, GP9, GRAP2, GUCY1B1, HDC, HEPHL1, HYDIN, JAM3, KCNMB1, KIF17, KREMEN1, LGALSL, LMTK1, LRRC8D, MAP1A, MAST4, MCFD2, MCTP1, MOB3C, MPRIP, MRPS12, MYLK, NECAB3, NECTIN2, NID1, NIM1K, NINL, NOS3, NUDT16, ORMDL3, P4HA1, PECAM1, PGBD5, PITPNM2, PRKCA, PRKG1, PROS1, PRPH2, PTP4A2, PYGB, QSOX1, RASGRP2, RDH16, SCARA3, SERINC1, SH3BGR, SH3BGRL2, SIPA1L2, SLC6A4, SLIT3, SRC, ST3GAL3, STX2, SYT17, SYTL4, TCN1, TDP2, TEK, TENM2, TGFB1I1, THBS1, TNNT2, TPM4, TRAF3, TRPC6, TSFM, TSPAN15, TTC7A, TUBA8, TUBB1, UNC45A, UROS, VSIG10, ZDHHC19, ZFAND2A, ZFR2

Column: mmc7.xlsx-TableS6-Unnamed_182
Caption: We performed MEGENA on the transcriptomic data corresponding to each sex (Tables S5 and **S6**)  Table S6. Male ferrets: MEGENA network module composition, related to Figure 4
Genes (89): ACER2, AKAP12, ANKMY2, ANKRD33B, ARHGAP18, ARHGEF12, ARHGEF28, BNIP1, CALD1, CCDC121, CCDC158, CDC42BPA, CDK18, CDS1, CDS2, CGNL1, CHCHD10, CRACD, DSTN, EBPL, ECM1, EGF, ERBB4, ETNK2, ETV5, FBLN1, FBN1, FMN1, GUCY1A1, HS3ST1, HTR2A, IGF1, IRAG1, ITGA6, KCNAB1, KCNJ5, KRT78, LHFPL2, LIMA1, LIMS1, LPAR1, LRRFIP2, MAPK6, MICU3, MOB1A, MPDZ, MPL, MTFR1, MTHFD2L, MTMR10, MTSS1, NCK2, NCKAP1, NHERF4, NKD1, OXR1, P2RY12, PAIP2B, PCDH9, PDE5A, PDHX, PHLDB2, PKIA, PPP1R14A, RAB27B, RAP2A, RGL1, RGS18, RGS6, RORB, RUFY2, SEC14L5, SH3D19, SLC22A16, SLC22A23, SLC30A9, SPIRE1, STON2, STX18, SUSD1, TACC1, TIMP3, TMEM40, TRPM1, UBE3C, VCL, VPREB3, ZDHHC2, ZNF512

Column: mmc7.xlsx-TableS6-Unnamed_183
Caption: We performed MEGENA on the transcriptomic data corresponding to each sex (Tables S5 and **S6**)  Table S6. Male ferrets: MEGENA network module composition, related to Figure 4
Genes (170): AACS, ABCC4, ABCD1, ACP6, ADPRM, ANKRD16, APOBR, ARFRP1, ARHGEF2, ARL11, ARMC10, ATL3, ATP6V0E2, ATPAF1, BDH2, BIRC3, BYSL, C5orf63, CABLES1, CAMLG, CAST, CCND3, CCNY, CD14, CDC37, CDKN1A, CLK3, CRLS1, CSRNP1, CTSB, DENND4B, DHX38, DHX40, DHX9, DOCK8, DZIP3, EBP, ECD, EOGT, FADD, FAM131A, FAN1, FAS, FBRS, FCER1G, FKBP15, FLOT1, GAB2, GCA, GDPD1, GMEB2, GOLPH3L, GORASP2, GPR68, GPX7, HDAC8, HLX, HSD17B1, IER2, IFNLR1, IFT46, IFT54, IGFBP7, IL17RB, IMMT, INTS10, INTS14, IP6K1, IQCC, IQGAP2, JMJD6, JUNB, KDSR, KEAP1, KHDRBS1, KLHL25, KXD1, LAMP1, LAT2, LCP2, LETMD1, LPXN, MAB21L3, MAEA, MAFF, MAPRE3, MARCKSL1, MISO1, MRPS9, MYH11, NAGLU, NAMPT, NCF1, NDE1, NPHP1, NPRL3, NUP54, OCIAD2, ORC3, ORC5, OSCP1, PCBP1, PCOLCE2, PDZD2, PHF21A, PLA2G12A, PLEKHO1, PNRC1, POGLUT2, POLB, PPP1R7, PPP2R2D, PRIM2, PRKCD, PRMT9, PTK2B, PWWP2B, RAB23, RAB28, RAB5C, RAC2, RAD51D, RASSF5, RBPMS, RELA, RINL, RNF125, RPP25L, SAXO6, SCARB1, SCNN1A, SEMA7A, SEPTIN8, SH3BP2, SHC1, SLC27A5, SLC35D1, SLC35F6, SLIT1, SLK, SMPD3, SPHK2, SPSB1, STRIP1, STX11, SVEP1, TBC1D13, THYN1, TIRAP, TMCO6, TMEM106A, TMEM38B, TNFAIP2, TNFRSF14, TNFRSF1A, TRIM37, TUBB6, TVP23A, UNC93B1, USP35, USP5, VPS26C, WDR45B, WSCD2, YY1, ZC3H12A, ZFP36, ZNF276, ZNF613, ZNF710

Column: mmc7.xlsx-TableS6-Unnamed_184
Caption: We performed MEGENA on the transcriptomic data corresponding to each sex (Tables S5 and **S6**)  Table S6. Male ferrets: MEGENA network module composition, related to Figure 4
Genes (65): AEBP1, AGA, ANK2, APEH, ARVCF, CALCRL, CASP12, CCDC127, CCDC149, CENPO, CFAP119, CTSS, CTU2, CYLD, DPH3, EML3, FDXACB1, FEM1C, FSTL3, GNS, HNRNPF, HSPH1, IL27RA, IRGQ, JCAD, KANK3, KYAT3, LYN, MACIR, MED29, METAP1D, NCOA1, NFE2L2, OCRL, OSBPL7, OSM, PAXX, PDCD1LG2, PGM1, PHETA2, POLDIP2, PRSS57, RAB3A, RAB9A, RHOT2, RTN4, SAMD8, SLC15A3, SLC22A15, SLC25A37, SLC37A4, STK4, TAB1, TBC1D17, TBC1D25, TFEC, TLR2, TMEM38A, TMEM43, TRIM44, TRIM65, TXN, WDR53, ZBTB47, ZNF48

Column: mmc7.xlsx-TableS6-Unnamed_185
Caption: We performed MEGENA on the transcriptomic data corresponding to each sex (Tables S5 and **S6**)  Table S6. Male ferrets: MEGENA network module composition, related to Figure 4
Genes (35): AP1G1, BIN1, CCM2, CD53, CHURC1-FNTB, D2HGDH, DENND6A, DIAPH2, DRAM1, ELP6, FAM53B, GCNT2, IMP3, ITGAM, ITPA, KMT5C, LIN7B, MCTP2, PCCB, PGAP4, PRMT7, PRR7, RNF115, SGMS2, SLC25A4, SMNDC1, SOS1, STAM2, STX7, SYNJ1, THAP4, TMEM161A, TOP1, TRIM3, ZNF362

Column: mmc7.xlsx-TableS6-Unnamed_186
Caption: We performed MEGENA on the transcriptomic data corresponding to each sex (Tables S5 and **S6**)  Table S6. Male ferrets: MEGENA network module composition, related to Figure 4
Genes (27): ABCB10, ALG13, ATP6V1F, C1QTNF12, CD7, CHURC1, CTDNEP1, DERL2, DICER1, EMC6, ESYT2, FAM32A, GABARAP, GCC1, GLT8D1, JOSD2, KLHDC2, LAMTOR2, MALT1, NECAP2, POGLUT3, PRPF8, RFXAP, SH3BGRL, UBXN11, USP48, ZBTB22

Column: mmc7.xlsx-TableS6-Unnamed_187
Caption: We performed MEGENA on the transcriptomic data corresponding to each sex (Tables S5 and **S6**)  Table S6. Male ferrets: MEGENA network module composition, related to Figure 4
Genes (33): ADD3, ADGRG6, AHI1, ALDH1A1, AQR, ARSB, ATMIN, B3GNT4, CCDC163, CSNK1G3, DOCK7, FUCA2, HAL, LAP3, LARGE1, MERTK, MSR1, MTMR6, NPEPL1, PLCL2, PM20D2, PPA1, RBMS1, RPS6KA5, SLC12A2, TCP11L2, TESK2, TIFAB, TIPIN, TMEM71, TRPM5, ZNF18, ZRANB1

Column: mmc7.xlsx-TableS6-Unnamed_188
Caption: We performed MEGENA on the transcriptomic data corresponding to each sex (Tables S5 and **S6**)  Table S6. Male ferrets: MEGENA network module composition, related to Figure 4
Genes (9): CCDC141, CD180, FCRL2, PDE8B, PGPEP1, PTGER2, SLC12A7, TMEM37, TRIO

Column: mmc7.xlsx-TableS6-Unnamed_189
Caption: We performed MEGENA on the transcriptomic data corresponding to each sex (Tables S5 and **S6**)  Table S6. Male ferrets: MEGENA network module composition, related to Figure 4
Genes (29): CAPZA1, CLCN6, CUL7, DLG4, FBRSL1, GNAI3, GPATCH2, KDM8, KRIT1, NACC1, NCDN, NRDC, PAFAH1B1, PDCD10, PGAM5, PIGH, PPP2CA, RABL6, RAD9A, RAP1B, REPIN1, SCAPER, SIGIRR, SNX16, TANK, TAX1BP1, TBC1D23, TOMM34, YIPF4

Column: mmc7.xlsx-TableS6-Unnamed_190
Caption: We performed MEGENA on the transcriptomic data corresponding to each sex (Tables S5 and **S6**)  Table S6. Male ferrets: MEGENA network module composition, related to Figure 4
Genes (35): ACD, ACTR3, AP5S1, ARHGAP33, ATF6B, ATG5, BTBD1, C8orf82, CYRIB, EHMT2, EIF4ENIF1, ELAC2, FASN, GTF2E2, KCNJ11, KIF3C, MIER1, MYO1C, NBN, NISCH, PELP1, PNPLA7, PSCA, RALGDS, RHOF, SCRIB, SLC38A2, SNX10, SPATA21, SPMAP2L, SPMIP3, SYPL1, TMEM8B, UBE2D1, ZNF76

Column: mmc7.xlsx-TableS6-Unnamed_191
Caption: We performed MEGENA on the transcriptomic data corresponding to each sex (Tables S5 and **S6**)  Table S6. Male ferrets: MEGENA network module composition, related to Figure 4
Genes (12): COQ10B, DYNLT3, GPBP1, LONRF1, RAB18, SYMPK, TECR, TSPAN4, UNC50, WAC, ZNF319, ZNF350

Column: mmc7.xlsx-TableS6-Unnamed_192
Caption: We performed MEGENA on the transcriptomic data corresponding to each sex (Tables S5 and **S6**)  Table S6. Male ferrets: MEGENA network module composition, related to Figure 4
Genes (28): ACTL7A, ANKRD23, ANKRD52, ANKS6, BRF1, CBFA2T2, CPTP, FOXK1, GOLGA3, KHSRP, MLLT1, MLLT6, NUMA1, PARS2, PI4KA, POGZ, PRELID3B, RAI1, RPTOR, SMARCD1, TANC2, TBC1D7, THOC7, TMEM9B, TNPO2, TOB2, TRIM68, ZMYND11

Column: mmc7.xlsx-TableS6-Unnamed_193
Caption: We performed MEGENA on the transcriptomic data corresponding to each sex (Tables S5 and **S6**)  Table S6. Male ferrets: MEGENA network module composition, related to Figure 4
Genes (43): ACRV1, ANKRD6, AZGP1, CADPS2, CAPSL, CCDC8, CD27, CD3D, CD3E, CD3G, CNNM2, CTSW, DDR1, EFS, FRMD6, FUT8, GNAI1, GTPBP8, HMGN1, IL7R, ITM2A, LYSMD4, MAGED2, MAMDC2, NUDT2, PIANP, PLEKHA1, PNMA8A, POP5, PRKACB, SLA2, STAMBPL1, TIE1, TMEM120B, TMEM156, TOX, TRAT1, VWA5B2, ZDHHC7, ZNF449, ZNF584, ZNF667, ZNF821

Column: mmc7.xlsx-TableS6-Unnamed_194
Caption: We performed MEGENA on the transcriptomic data corresponding to each sex (Tables S5 and **S6**)  Table S6. Male ferrets: MEGENA network module composition, related to Figure 4
Genes (77): ALPK2, ARHGAP42, ARHGEF10, ARL4C, BCL11B, BMP4, CCND2, CCR7, CD6, CERK, CTSF, DENND2D, DGKA, DGKZ, DNAH2, DOCK6, DTX1, DYNC2I1, ENTPD5, FLNB, GPRIN3, GRAMD2B, HSPB6, IL17RE, KCNQ4, KIF7, LAMA3, LDLRAP1, LIX1L, LRP12, MAN1C1, MLLT11, MPZL2, MROH8, NFIA, NRXN2, OSBPL6, PAPLN, PASK, PIK3R3, PLB1, PLCG1, PLXND1, PMEL, POMGNT1, PPCS, PTPRU, RAB11FIP3, RCAN3, RILPL1, RNF157, SACK1G, SCG5, SCLY, SETD6, SFXN3, SH3RF1, SHROOM1, SLAMF6, SLC49A4, SLC5A6, SMARCA2, SOCS2, SPOCK2, SYNE2, TAC1, TCF20, TESPA1, TMEM123, TNXB, TP53INP1, TRERF1, TXK, UBASH3A, VAMP1, ZC3H12D, ZCCHC14

Column: mmc7.xlsx-TableS6-Unnamed_195
Caption: We performed MEGENA on the transcriptomic data corresponding to each sex (Tables S5 and **S6**)  Table S6. Male ferrets: MEGENA network module composition, related to Figure 4
Genes (59): ARHGEF5, ATG14, AXIN2, CAMK4, CD40LG, CHST2, CLIP4, CTBS, EDAR, EIF2AK2, ELOVL4, ENO2, FST, GNAL, GPR155, GPRASP2, GPRASP3, GPSM1, HR, HRH2, HS3ST3B1, IL17RC, JPH1, KLF3, LEF1, LRFN4, MAPT, MMP14, MTERF2, NCALD, NR3C2, NYNRIN, PARD3, PHTF2, PMEPA1, PNMA6A, PPFIA4, PTPRF, RASEF, RYK, SATB1, SCMH1, SDC3, SERPINE1, SETMAR, SMAD6, SOCS5, SOX8, STS, TCF7, TIAM1, TLE1, TMEM59L, VANGL2, VOPP1, VPREB1, WIPF3, ZFYVE9, ZNRF3

Column: mmc7.xlsx-TableS6-Unnamed_196
Caption: We performed MEGENA on the transcriptomic data corresponding to each sex (Tables S5 and **S6**)  Table S6. Male ferrets: MEGENA network module composition, related to Figure 4
Genes (66): ADCK5, ADGRB1, AP5Z1, BAIAP3, BNIP2, CACNB3, CCDC27, CD99L2, CHD3, DBP, DCAKD, DFFA, DYNLL2, EEIG1, EFNB1, EHMT1, FBXL6, FLT3LG, GNB1L, GNPTG, GTPBP3, HSD17B4, JMJD4, KBTBD6, MAPKBP1, MED15, NALF2, NOXO1, NUP88, PAQR6, PCED1B, PDE2A, PDIA3, PIGQ, PPP1R16B, PRPF40B, PRSS22, PRXL2B, PVRIG, RANGAP1, RCC1L, RGS11, RPP25, RPUSD3, SLC25A23, SLC39A14, SNCB, STKLD1, TAF5L, TBC1D10B, TCEA3, TLE5, TMEM204, TNFRSF25, TOX2, TRIM46, TRIP12, TTC34, TXNDC12, UBL7, USP46, WASHC5, XYLT2, ZFYVE19, ZFYVE28, ZNF512B

Column: mmc7.xlsx-TableS6-Unnamed_197
Caption: We performed MEGENA on the transcriptomic data corresponding to each sex (Tables S5 and **S6**)  Table S6. Male ferrets: MEGENA network module composition, related to Figure 4
Genes (33): BICDL1, BMPR1A, C6orf47, CAND1, CSGALNACT1, DIXDC1, DOK1, ELAPOR1, F2R, FKBP9, GPR171, GPR174, HTRA2, IL6ST, INPP4B, ITK, KCNA2, KIF16B, MDK, NELFCD, NSFL1C, PDE4D, PTPN6, R3HDM1, RBL1, RFC2, SLC30A5, SLC39A6, SUSD3, TANC1, TMEM64, TMEM65, ZNF507

Column: mmc7.xlsx-TableS6-Unnamed_198
Caption: We performed MEGENA on the transcriptomic data corresponding to each sex (Tables S5 and **S6**)  Table S6. Male ferrets: MEGENA network module composition, related to Figure 4
Genes (86): ADA, AMER1, ARPC1B, AURKAIP1, BANP, BLOC1S4, C19orf38, CAPZB, CHM, CNTNAP4, CNTRL, CORO1B, CRELD2, DDHD2, DDOST, DNASE1L1, DNTTIP1, DOLK, DYRK4, E2F4, EDRF1, ENO1, ERLIN1, FAM20C, GGT5, GNE, GOLGA4, GOLGB1, GOLIM4, HPS1, HSD3B7, KIF26A, LRRC34, LRRC75B, LYPLA2, MAP3K4, MVD, NDUFS2, NEK4, PAX8, PEDS1, PEMT, PGGT1B, PHF20, PHLDB3, PITPNA, PKM, PPP4C, PRELID1, PRR5, QTRT2, RAD1, SCAND1, SDHC, SFPQ, SFXN5, SURF4, TBC1D22B, THUMPD1, TLK1, TMEM179B, TMEM223, TMEM45B, TMEM54, TRIP11, TRMT6, TSPO, TTC4, TXNRD1, VIM, WFDC3, WIPI1, ZDHHC24, ZFP14, ZFP28, ZFP82, ZKSCAN4, ZMAT1, ZNF180, ZNF3, ZNF484, ZNF550, ZNF620, ZNF658, ZNF846, ZSCAN21

Column: mmc7.xlsx-TableS6-Unnamed_199
Caption: We performed MEGENA on the transcriptomic data corresponding to each sex (Tables S5 and **S6**)  Table S6. Male ferrets: MEGENA network module composition, related to Figure 4
Genes (22): ALG14, ALKBH1, CAPS2, CARD9, CHD5, FOXJ3, GFOD2, MRAS, NDST3, NUGGC, PLOD1, PRPF4, RRP1B, RTF1, SH3TC1, SMG6, TIGD7, TNS3, TRIM13, TRMT10C, TRPM4, UAP1L1

Column: mmc7.xlsx-TableS6-Unnamed_200
Caption: We performed MEGENA on the transcriptomic data corresponding to each sex (Tables S5 and **S6**)  Table S6. Male ferrets: MEGENA network module composition, related to Figure 4
Genes (36): ACTL6B, ACVR1B, ADAMTS13, BCOR, CADM1, CCR2, CFAP74, CRACR2B, GALNT3, GLE1, HMGA2, HPCAL1, IER5L, IL11RA, IL1R1, JDP2, KIF13A, LDHA, LRG1, LRMDA, MAPKAPK3, MEDAG, NCF2, NCF4, NPM2, PDLIM4, POU2F3, PPIC, RBKS, RETN, RSPH3, S100A4, S100P, SEMA6B, SUCLG1, TBC1D9B

Column: mmc7.xlsx-TableS6-Unnamed_201
Caption: We performed MEGENA on the transcriptomic data corresponding to each sex (Tables S5 and **S6**)  Table S6. Male ferrets: MEGENA network module composition, related to Figure 4
Genes (13): ATP2B4, ERMP1, FMO5, HEG1, IDE, IGF2BP3, KSR1, MYO18A, MYO5A, PTGDR, SIPA1L3, TRAM2, ZMIZ1
